Source: Rummagene, which extracts columns of genes from supplementary tables. Genes are given as human symbols even where the study used another organism, and not in the table's order.

Genes (6): F8, F3, ATP5PF, F2, F7, F5
Column: 12063_2021_Article_223.nxml--Abbreviation; 12063_2021_Article_223.nxml--Expert_1; 12063_2021_Article_223.nxml--Unnamed_0; 12063_2021_Article_223.nxml--Unnamed_9
Caption: expert opinions. Relationships between factors were developed using the digraph in Fig. 3. Table **7**  Values for calculating permanent index of “Stakeholder’s Motivation and Loyalty” considering experts opinionsF1F2F3F4F5F6F7F8

Paper: PMC9038441
